Gene lists read by software from the paper's tables and supplementary files (Rummagene). Names were converted to human gene symbols, whatever the organism studied; row order is not kept.

Genes (9): SST, CLDN3, MNX1, CDH1, OCLN, GCG, PDX1, CLDN4, MAFA
Column: v1.xml-Table_1-Epithelial

Genes (8): GFAP, CDH2, TUBB3, OLIG1, NEUROG3, NCAM1, POU3F2, MAPT
Column: v1.xml-Table_1-Unnamed_3

Genes (9): ACTA2, THY1, CTNNB1, SNAI1, VIM, P4HA1, SNAI2, NES, MMP2
Column: v1.xml-Table_1-Unnamed_6

Paper: PMC3469200
